Paper: PMC9363465
Source: Rummagene, which extracts columns of genes from supplementary tables. Genes are given as human symbols even where the study used another organism, and not in the table's order.

Column: 41392_2022_1067_MOESM2_ESM.xlsx-Table_S1-Table_S1_1_The_detail_information_of_32_Ferroptosis-associated_gene_set_Related_to_Fig_S2a_Methods
Caption: 1e; see Methods. We identified ferroptosis-associated features in four molecular levels, including 1338 mRNAs, 20**5**  Supplementary tables.xlsx
Genes (135): ABCC1, ACSF2, ACSL3, ACSL4, ACVR1B, AIFM2, AKR1C1, AKR1C2, AKR1C3, ALOX12, ALOX12B, ALOX15, ALOX15B, ALOX5, ALOXE3, ANO6, ATF3, ATF4, ATG13, ATG3, ATG5, ATG7, ATM, BACH1, BAP1, BECN1, BID, BMAL1, BRD4, CA9, CAV1, CBS, CD44, CDKN1A, CDKN2A, CDO1, CHAC1, CHMP5, CHMP6, CISD1, CISD2, CS, DPP4, EGFR, EGLN2, ELAVL1, ENPP2, EPAS1, FADS2, FANCD2, FH, FLT3, FTH1, FTMT, G6PD, GCH1, GCLC, GLS2, GOT1, GPX4, HELLS, HIF1A, HMGB1, HMOX1, HSF1, HSPA5, HSPB1, IDH1, IFNG, IREB2, ISCU, KEAP1, LAMP2, LONP1, LPCAT3, LPIN1, MAPK1, MAPK14, MAPK3, MAPK8, MAPK9, MIOX, MT1G, MTDH, MTOR, MUC1, MYB, NCOA4, NF2, NFE2L2, NFS1, NOX4, NQO1, OTUB1, PANX1, PEBP1, PGD, PHKG2, PIK3CA, PML, PRDX6, PRKAA1, PRKAA2, PROM2, PTGS2, RB1, RPL8, SAT1, SCD, SCP2, SESN2, SLC1A5, SLC38A1, SLC3A2, SLC40A1, SLC7A11, SOCS1, SQSTM1, SRC, STAT3, TF, TFR2, TFRC, TGFBR1, TLR4, TMBIM4, TNFAIP3, TP53, TP63, ULK1, ULK2, VDAC2, YY1AP1, ZEB1, ZFP36

Column: 41392_2022_1067_MOESM2_ESM.xlsx-Table_S5-Table_S5_Differential_mRNAs_miRNAs_Proteins_DNA_methylations_between_high-FPS_and_low-FPS_group_in_TCGA-SKCM_cohort_Related_to_Fig_1c
Caption: 1e; see Methods. We identified ferroptosis-associated features in four molecular levels, including 1338 mRNAs, 20**5**  Supplementary tables.xlsx
Genes (1283): A2ML1, AARD, ABCA12, ABCA13, ABCA6, ABCA8, ABCA9, ABCB1, ABCB5, ABCC2, ABCC9, ABCD1, ABCD2, ABI3BP, ACCSL, ACSL4, ACSM3, ACSS3, ADAM11, ADAM19, ADAM22, ADAM28, ADAMDEC1, ADAMTS3, ADAMTS6, ADAMTS9, ADAMTSL1, ADAMTSL3, ADAMTSL5, ADCY2, ADGRE1, ADGRG1, ADGRV1, ADH1B, ADRB1, AFAP1L2, AGMO, AGPAT2, AHI1, AHNAK2, AHR, AIM2, AKAP11, AKAP12, AKAP5, AKAP6, AKAP9, AKR1B10, ALCAM, ALDH1A3, ALDH3B2, ALOX12B, ALOX5, ALOX5AP, ALOXE3, ANGPT1, ANGPTL1, ANGPTL7, ANKH, ANKRD12, ANKRD26, ANKRD45, ANKRD9, ANO3, ANO4, ANTXR2, ANXA1, ANXA8, ANXA8L1, AOAH, AP1M2, APOL3, ARAP2, ARG1, ARHGAP15, ARHGAP20, ARHGAP29, ARHGAP6, ARHGAP8, ARHGEF4, ARHGEF6, ARID4A, ARID4B, ARL13B, ARL5B, ARRDC3, ARSJ, ART3, ASPG, ATAD5, ATP11C, ATP2B1, ATP6V0A4, ATP8A1, ATP8B4, ATRX, AVIL, AVPI1, AVPR1A, AXL, B3GALT1, B3GALT2, B3GNT4, B3GNT5, B4GALT6, BAALC, BACH1, BAGE, BAIAP2L1, BAIAP2L2, BANK1, BCAN, BCAT1, BDNF, BDP1, BEGAIN, BEND4, BICDL2, BIK, BIN2, BIRC2, BIRC3, BIRC7, BLTP3B, BMAL2, BMPER, BNIPL, BOK, BPIFC, BRCA2, BRSK2, BTBD8, BTLA, C10orf90, C19orf33, C1QL4, C1QTNF3, C2orf72, C3, C3AR1, C5, C5orf58, C7, CA13, CA14, CA8, CABLES1, CACNA1H, CACNA2D1, CACNA2D4, CADM1, CADM3, CALCRL, CALHM6, CALML3, CALML5, CAMSAP3, CAPN3, CAPNS2, CAPS2, CARF, CASKIN1, CASP14, CASP8AP2, CASS4, CAVIN2, CBLC, CBS, CCDC102B, CCDC112, CCDC141, CCDC144A, CCDC146, CCDC152, CCDC170, CCDC18, CCDC186, CCDC39, CCDC82, CCL18, CCNT1, CCP110, CCPG1, CCR2, CCR4, CCR5, CD163, CD1D, CD200R1, CD226, CD28, CD38, CD3G, CD53, CD69, CD80, CD84, CD86, CD96, CDA, CDH1, CDH19, CDH2, CDH3, CDK14, CDK2, CDK6, CDKL5, CDSN, CEACAM21, CECR2, CENPE, CENPK, CEP112, CEP120, CEP126, CEP135, CEP162, CEP290, CEP295, CEP44, CEP57L1, CEP85L, CEP97, CERKL, CERS3, CES1, CFAP61, CFAP69, CFAP91, CFB, CFH, CFI, CGAS, CHAC1, CHD9, CHGA, CHIT1, CHL1, CHP2, CHRDL1, CHRM1, CHRM3, CHST9, CIDEA, CIP2A, CITED1, CKB, CKMT1A, CKMT1B, CLCA2, CLDN11, CLDN14, CLEC12A, CLEC2B, CLEC7A, CLIC2, CLIC4, CLIC5, CLK4, CLMB, CLMP, CMTM1, CNFN, CNKSR2, CNR1, CNTFR, CNTN4, CNTN6, CNTRL, COL11A2, COL17A1, COL19A1, COL22A1, COL4A3, COL8A1, COLEC12, COMTD1, CP, CPE, CPED1, CPN1, CPNE7, CR1, CR2, CRCT1, CREB5, CREBRF, CRTAC1, CRTAM, CRYBG2, CRYM, CSAG2, CSAG3, CSF1R, CSGALNACT1, CST2, CTSV, CWH43, CX3CR1, CXCL10, CXCL11, CXCL13, CXCL9, CYBB, CYP1B1, CYP4F22, CYRIA, CYSLTR1, CYSRT1, CYTIP, DAPL1, DAPP1, DCSTAMP, DCT, DDO, DDX60, DEFB1, DENND1B, DENND4A, DHDH, DIPK1B, DIPK1C, DIXDC1, DLL3, DMKN, DMRTA1, DNAH9, DNAJB14, DOCK11, DOCK2, DOCK4, DOCK8, DPP7, DPYD, DPYSL4, DSC1, DSC3, DSG1, DSG3, DSP, DTHD1, DUOX1, DUOXA1, DUSP9, ECM1, EDIL3, EDN3, EEA1, EEF1A2, EFCAB13, EFHD1, EFNA3, ELAPOR2, ELFN2, ELK3, ELOVL2, EMB, ENPP4, ENPP5, ENPP6, EPHA3, EPHX1, EPHX3, EPN3, EPPK1, EPS8L1, EPS8L2, EPSTI1, ERC2, ERCC6L2, ERICH3, ERMN, ERRFI1, ESM1, ESRP1, ETV1, EVI2A, EVI2B, EVPL, EYA1, EYS, F12, F13A1, F2R, F2RL2, F5, FAM124A, FAM131B, FAM133A, FAM135B, FAM178B, FAM184A, FAM25A, FANCM, FAS, FAT2, FBLL1, FBXL3, FCGR2A, FCGR2B, FCGR2C, FCGR3A, FCHO2, FCRL1, FCRL3, FCRL5, FERMT1, FGF1, FGF2, FGF7, FGFBP1, FGFR3, FGL2, FHAD1, FKBP5, FLG, FLG2, FLRT3, FN3K, FNDC3A, FOLH1, FOXN1, FPR2, FREM1, FREM2, FRMD3, FRMD5, FSTL4, FUT3, FYB1, FZD9, GABPA, GABRA2, GABRA3, GABRA5, GALNT5, GAP43, GAPDHS, GAPT, GAS2L3, GASK1B, GATA4, GATM, GBP1, GBP2, GBP3, GBP4, GBP5, GBP7, GCC2, GCNT1, GDNF, GFRA1, GGT6, GGTA1, GIMAP2, GIMAP7, GJB5, GLB1L2, GLIPR1, GLIS3, GLRB, GMPR, GNAL, GNAO1, GNG2, GOLGA7B, GOLIM4, GOLM2, GPATCH11, GPC6, GPR141, GPR143, GPR155, GPR15LG, GPR174, GPR183, GPR34, GPR65, GPR82, GPR87, GPRC5A, GPRIN3, GPX2, GREB1, GRHL2, GRHL3, GRIA2, GRIA4, GRIK3, GRPR, GSAP, GSTP1, GULP1, GYG2, GYPC, GZMK, H2AJ, HAGHL, HAPLN1, HBQ1, HCFC2, HCN1, HDAC9, HECTD2, HELB, HES2, HES4, HES6, HGF, HHATL, HIPK3, HLA-DOA, HMGA2, HMMR, HNF4G, HOMER1, HOXA3, HPDL, HR, HS3ST2, HSD11B1, HSD17B14, HSPA13, HSPB8, IDO1, IFI44, IFI44L, IFIH1, IFIT2, IFT80, IGFL1, IKZF1, IKZF2, IKZF3, IL13RA2, IL15, IL1RAPL1, IL21R, IL2RA, IL33, IL36RN, IL6ST, IL7, IL7R, IMPA2, INHBA, INSYN1, INSYN2B, INTU, IP6K3, IPCEF1, IPMK, IRAG2, IRAK3, IRF4, IRF8, IRX1, IRX2, IRX3, IRX6, ITGA1, ITGA10, ITGA2, ITGA4, ITGA6, ITGA8, ITGAV, ITGB3, ITGB8, ITIH5, ITIH6, ITM2A, ITPKB, ITPR1, IVL, JAK2, JAKMIP2, JCHAIN, JMJD1C, KALRN, KBTBD8, KCNA2, KCNA3, KCNA6, KCNAB2, KCNH1, KCNIP1, KCNIP3, KCNJ10, KCNJ12, KCNMA1, KCNMB4, KCNT2, KCTD12, KDM7A, KIAA0040, KIAA0825, KIF15, KIF18A, KIF1A, KIF20B, KIT, KLC3, KLHL14, KLHL23, KLHL30, KLHL4, KLK10, KLK11, KLK13, KLK5, KLK6, KLK7, KLK8, KLK9, KLRC4, KLRD1, KLRK1, KNL1, KPLCE, KPNA5, KPRP, KREMEN2, KRT1, KRT10, KRT14, KRT16, KRT17, KRT2, KRT5, KRT6A, KRT6B, KRT6C, KRT75, KRT78, KRTAP19-1, KRTDAP, KTN1, L1CAM, LAMC3, LAX1, LCA5, LCE1A, LCE1B, LCE1C, LCE2A, LCE2B, LCE2C, LCE2D, LCE3D, LCE3E, LCE6A, LCOR, LEPR, LGALS7, LGALS7B, LGI2, LGI3, LGI4, LHB, LIF, LIFR, LIG4, LILRA1, LILRB1, LIMS1, LMBRD2, LOXL3, LOXL4, LPAR1, LPAR4, LRCH2, LRRC17, LRRC49, LRRC4B, LRRC4C, LRRCC1, LRRK2, LRRN3, LRRN4CL, LRRTM4, LTN1, LUM, LY6D, LY6G6C, LY75, LYPD3, LYVE1, LYZ, MAB21L4, MACROD2, MAGEA1, MAGEA10, MAGEA12, MAGEA2, MAGEA3, MAGEA4, MAGEA6, MAGEC1, MAGEC2, MAL, MAL2, MAML2, MAN1A1, MAN1A2, MANEA, MAP10, MAP1B, MAP3K7CL, MAP9, MAPK4, MAPK8IP2, MARCHF1, MAST1, MBNL2, MBNL3, MBP, MC1R, MCF2L, MCTP1, MEGF10, MEOX2, MFSD12, MGAT5B, MGP, MIER1, MINDY2, MIS18BP1, MLANA, MLIP, MLPH, MLXIPL, MMP16, MMP17, MNDA, MOSPD2, MPHOSPH9, MRAP2, MRC1, MRPL41, MS4A1, MS4A6A, MS4A7, MSR1, MTMR6, MTX3, MUCL1, MYBPC1, MYO9A, MYOT, MYSM1, N4BP2, N4BP2L1, NAALADL2, NAIP, NAT16, NBEA, NCAM1, NCCRP1, NCKAP1L, NCMAP, NDP, NDST3, NECAB2, NECTIN3, NECTIN4, NEDD4, NEGR1, NEK7, NELL1, NEXN, NFATC2, NFE2L3, NGFR, NICOL1, NKPD1, NLGN4X, NLRP11, NMRK2, NOX4, NPAS3, NPM2, NPTX2, NPY1R, NQO1, NR1D2, NR2E1, NR3C1, NRP1, NRTN, NRXN3, NSG1, NT5E, NTM, NTN4, NUDT8, OCA2, OGDHL, OLFM2, OLIG2, OLR1, OPCML, OR7A5, OSBPL8, OSGIN1, OSMR, OTULINL, OTX1, OVOL1, OXR1, OXTR, P2RY1, P2RY10, P2RY12, P2RY13, P2RY14, PADI1, PAEP, PAGE5, PAK6, PANX2, PAPPA, PARP15, PCDH17, PCDH9, PCDHA6, PCDHB10, PCNX2, PCSK1, PCSK9, PDCD1LG2, PDE1A, PDE1C, PDE9A, PDGFC, PDK4, PDZD2, PDZK1IP1, PERM1, PGAP1, PGLYRP3, PGLYRP4, PGM2L1, PHACTR2, PHEX, PHYHD1, PI15, PI3, PIBF1, PIK3AP1, PIK3CA, PIK3CG, PIR, PITX1, PIWIL4, PKIA, PKLR, PKP1, PKP3, PLA2G2D, PLA2G2F, PLA2G3, PLA2G4D, PLA2G4E, PLA2G4F, PLAC8, PLAG1, PLAGL1, PLCB1, PLCB4, PLCE1, PLCH1, PLCL2, PLCXD3, PLEK, PLEKHS1, PLN, PLOD2, PLPP2, PLSCR4, PMAIP1, PMEL, PNLIPRP3, PNMA6A, POC1B, POLK, POSTN, POU2F2, POU3F1, PPP1R12A, PPP1R1C, PPP1R9A, PPP2R2B, PRDM7, PRDM8, PREX2, PRG4, PRKAA2, PRKACB, PRKAR2B, PRKG1, PRLR, PRODH, PROM2, PROX1, PRR5, PRR5-ARHGAP8, PRRT4, PRRX1, PRSS35, PRSS8, PRTFDC1, PSAPL1, PSORS1C2, PTGER4, PTGFR, PTK6, PTN, PTPN22, PTPRC, PTPRE, PTPRO, PTPRU, PTPRZ1, PTX3, PUS7L, QPCT, QPRT, RAB17, RAB25, RAB33B, RAB3IP, RAC3, RAD50, RAP1GAP, RAPGEF6, RARB, RARRES1, RASA2, RASGRP1, RB1CC1, RBMS3, RBPMS2, RCSD1, RDH12, RDH8, RDX, REEP6, RELN, RESF1, REST, RFLNB, RFPL2, RFTN2, RGPD5, RGS13, RGS18, RGS4, RGS5, RHCG, RHOD, RHOH, RHOU, RHOV, RIF1, RIGI, RIN2, RIPK4, RNASE7, RNF128, RNF175, ROBO2, ROCK1, ROCK2, RSAD2, RSPO3, RTN1, RTN4R, RUBCNL, RUFY4, RUNX2, RYR2, S100A14, S100A2, S100A7, S100A7A, S100A8, SACK1A, SACK1C, SACK1F, SACK1H, SAMD3, SAMD9, SAMD9L, SAMHD1, SAMSN1, SATB1, SBSN, SCAF11, SCARB1, SCIMP, SCML1, SCN2A, SCN3A, SCN7A, SCN9A, SCRG1, SDR16C5, SDR9C7, SEL1L3, SELENOP, SEMA3A, SEMA3C, SEMA3D, SEMA3E, SEMA6A, SENP7, SEPTIN3, SERPINA12, SERPINA3, SERPINA5, SERPINB13, SERPINB3, SERPINB4, SERPINB5, SESN3, SFN, SFRP1, SFTPC, SGCE, SGO2, SH2D1A, SH2D5, SHC2, SHISA3, SHPRH, SIGLEC10, SIGLEC11, SIRPB2, SKAP1, SKAP2, SKIL, SLAMF1, SLC14A1, SLC15A1, SLC15A2, SLC16A6, SLC1A3, SLC1A4, SLC22A4, SLC24A4, SLC24A5, SLC26A4, SLC26A7, SLC27A3, SLC2A5, SLC30A4, SLC38A1, SLC38A11, SLC38A8, SLC40A1, SLC44A5, SLC45A2, SLC4A11, SLC4A4, SLC4A7, SLC4A8, SLC5A10, SLC5A3, SLC6A17, SLC7A4, SLC7A5, SLC7A8, SLC8A1, SLC9A7, SLCO1A2, SLFN11, SLFN12, SLFN12L, SLIT2, SLITRK6, SLPI, SLURP1, SMC4, SMC5, SMURF2, SNCB, SNTA1, SNTB1, SNX13, SNX20, SORL1, SOX11, SP140, SP4, SPATA13, SPATS1, SPEF2, SPINK5, SPINT1, SPP1, SPRED1, SPRR1A, SPRR1B, SPRR2A, SPRR2B, SPRR2D, SPRR2E, SPRR2G, SPTBN2, SRGN, SSX2IP, ST6GALNAC5, ST8SIA4, ST8SIA5, STAMBPL1, STAP1, STARD13, STARD4, STAT4, STC1, STEAP2, STK26, STK33, STRA6, SUCNR1, SULF1, SULT2B1, SYCP2, SYT1, SYT6, TACSTD2, TAFA2, TAGAP, TAOK1, TASL, TBC1D16, TBC1D32, TBC1D8B, TC2N, TCF4, TCIM, TENM1, TENT5C, TEX9, TF, TFAP2A, TFEC, TFF3, TFPI, TFPI2, TGM1, TGM5, THAP2, THAP5, THBS1, THBS4, THEMIS, THRB, THSD7A, TIGD4, TIMD4, TINCR, TLE4, TLR1, TLR10, TLR2, TLR4, TLR6, TLR7, TLR8, TM6SF1, TMED5, TMEM100, TMEM123, TMEM156, TMEM200A, TMEM273, TMEM40, TMEM47, TMEM71, TMF1, TMPRSS11D, TMPRSS13, TMPRSS4, TMPRSS9, TMTC2, TNFAIP6, TNFRSF11B, TNFRSF9, TNFSF10, TNFSF11, TNFSF13B, TNFSF8, TNNI3K, TOX, TPCN2, TPPP, TPRN, TPTE, TRAF1, TRAT1, TRHDE, TRIM22, TRIM29, TRIM63, TRIM9, TRMT13, TRPC1, TRPM1, TRPM8, TRPS1, TSHZ2, TSPAN10, TSPAN13, TSPAN5, TTBK2, TTC14, TTC39A, TTYH2, TXK, TXLNB, TYR, TYRP1, UHMK1, USP53, VAT1L, VCAM1, VCAN, VEPH1, VGF, VGLL3, VIT, VNN1, VNN2, VPS13C, VSIG4, WFDC1, WFDC12, WFDC5, WNK2, XAF1, XAGE1B, XRN1, YY2, ZBTB38, ZBTB41, ZC3H12B, ZDBF2, ZDHHC15, ZDHHC20, ZEB1, ZFP37, ZMAT1, ZNF107, ZNF148, ZNF208, ZNF214, ZNF25, ZNF267, ZNF292, ZNF354B, ZNF354C, ZNF430, ZNF441, ZNF518A, ZNF644, ZNF660, ZNF678, ZNF699, ZNF703, ZNF750, ZNF791, ZNF80, ZNF804A, ZNF831, ZNF860, ZNF92, ZNHIT2, ZRANB2, ZSCAN23
